Paper: PMC3619392
Source: Rummagene, which extracts columns of genes from supplementary tables. Genes are given as human symbols even where the study used another organism, and not in the table's order.

Column: v1.xml-Table_1-GENE_ID
Genes (37): HLA-F, RFXAP, HLA-DRA, CTSB, CIITA, CTSS, HLA-DQB1, CREB1, CD80, CTSL, CD86, NFYC, HLA-DOA, HLA-DOB, HLA-DRB4, HLA-G, NFYB, HLA-C, HLA-DRB5, B2M, IFI30, HLA-DMB, HLA-DPB1, HLA-A, HLA-B, HLA-DQA2, HLA-DRB3, HLA-DQA1, RFXANK, CD74, NFYA, RFX5, HLA-DPA1, HLA-E, HLA-DMA, HLA-DRB1, LGMN

Column: v1.xml-Table_1-DESCRIPTION
Genes (21): HLA-DRB1, HLA-DOB, HLA-F, HLA-C, HLA-B, HLA-DMB, HLA-DMA, HLA-DQA1, HLA-DPA1, HLA-G, HLA-E, HLA-DRB5, HLA-DRB3, HLA-DPB1, HLA-DQB1, HLA-DRB4, HLA-DQA2, HLA-DOA, LGMN, HLA-DRA, HLA-A
